Paper: PMC2902415
Gene lists read by software from the paper's tables and supplementary files (Rummagene). Names were converted to human gene symbols, whatever the organism studied; row order is not kept.

Column: 1297-9686-42-24-S1.XLS-Additional_file_1-Unnamed_1
Caption: genes into the tandem arrays. We followed the stringent definition adopted by previous studies [**1**]  Additional file 1Human tandem duplicates  Click here for file
Genes (844): AADAC, AADACL4, ABCA8, ABCA9, ABCB4, ABCC11, ABCC6, ABCG8, ACCSL, ACOT1, ACOT2, ACSM2B, ACTL7A, ADAM20, ADGRF4, ADH1A, ADH1B, ADH5, AEN, AFP, AGO1, AGR2, AHNAK2, AK9, AKAP8, AKR1B1, AKR1C1, AKR1C2, AKR1C3, AKR7A3, AKR7L, ALDH3A2, ALG10B, ALMS1, ALOX15B, ALPG, ALPP, AMY1B, AMY1C, AOC2, APCS, APOBEC3A, APOBEC3B, APOL2, APOL4, AQP2, AQP5, AQP7, ARHGEF5, ARMCX6, ARSD, ARSH, ART5, ASB11, ASGR1, ATP13A5, ATP1A2, AVP, AWAT1, BDKRB2, BEND2, BHMT2, BIRC3, BPIFB4, BST1, BTN2A2, BTN3A1, BTNL8, C1QC, C1R, C2CD3, C2CD4B, C5AR1, C6, C8B, CA1, CA2, CALCA, CALHM1, CALHM3, CALHM5, CAPN2, CARD16, CASP1, CASP4, CASP8, CAV1, CBR3, CC2D2B, CCL17, CCL19, CCL2, CCL7, CCNG2, CCR3, CD101, CD151, CD163, CD177, CD1A, CD1B, CD200R1L, CD28, CD300A, CD300C, CD300LD, CD33, CD3D, CD69, CD93, CDH6, CDK11A, CDY2B, CELA2A, CELA2B, CELA3A, CES1, CES3, CES5A, CFHR2, CFHR3, CGB2, CGB3, CGB8, CHI3L1, CHIA, CHRNG, CHST6, CKLF, CLCA1, CLCA4, CLCNKB, CLDN17, CLDN22, CLDN3, CLDN9, CLEC4M, CLPS, CNDP1, CNNM4, CNTN4, CPA1, CPA2, CPA3, CPLANE1, CRIP2, CRISP3, CRYAB, CRYBB3, CRYGB, CRYGC, CSH1, CSH2, CST1, CST11, CST2, CST4, CST8, CST9L, CTNNBIP1, CTRB2, CTSK, CXCL1, CXCL11, CXCL2, CXCL9, CXCR2, CXorf49, CYB5R5, CYP11B2, CYP1A2, CYP26C1, CYP2B6, CYP2C8, CYP2C9, CYP2D6, CYP2S1, CYP3A4, CYP3A43, CYP4A11, CYP4F2, CYP4Z1, DAZ4, DCAF12L2, DCST2, DDT, DDX19A, DDX50, DDX60, DEFA1, DEFA4, DEFB121, DEFB123, DEFB127, DHRS4, DMRT1, DNTTIP2, DPEP2, DPP4, DPPA2, DUOXA2, DUSP29, DYDC2, EDDM3A, EHF, EID2B, ELANE, EML6, ENPP4, EPGN, EPX, ERAP1, ERAP2, ESR1, EXOC3L4, F11, F2R, F2RL1, FABP5, FABP9, FADS2, FAM111B, FAM124A, FAM156B, FAM209A, FAM228A, FAM47B, FBP1, FBXO27, FBXO6, FCGR2B, FCGR3B, FCN1, FCRL1, FFAR3, FLYWCH1, FMO2, FMO3, FN3K, FOLR2, FOLR3, FPR2, FRAT2, FSHR, FUT5, GABRA6, GABRR1, GAGE12E, GAGE12G, GALNTL5, GARIN1B, GBP1, GBP4, GBP7, GCNT2, GIMAP1, GIMAP4, GIMAP5, GJB4, GJB5, GJB6, GKN2, GLB1L2, GLIPR1, GLYATL2, GNA15, GNGT1, GOLGA8B, GOLGA8F, GOLGA8Q, GPC6, GPR174, GPR42, GPRASP2, GPRC5D, GSTM1, GSTM3, GSTO2, GTF2IRD2, GUCA1B, GUCA2B, GYPA, GZMA, GZMH, H2AC20, H2BW1, HARS2, HAVCR2, HBA1, HBA2, HBZ, HCAR1, HDHD2, HERC5, HEXIM1, HK1, HLA-A, HLA-DRB1, HMX2, HRNR, HSD17B11, HSD3B1, HSFX1, HSPA1A, HSPA1B, HTN1, HTR3A, HTR3C, HTR3E, HYAL1, HYAL4, IDI2, IDO1, IFI27L1, IFI44L, IFIT1, IFIT1B, IFIT3, IFITM1, IFITM3, IFNA10, IFNA2, IFNA5, IFNGR2, IFNL2, IFNL3, IFT70A, IGFL1, IGFL3, IL17F, IL18R1, IL19, IL1R1, IL1RN, IL20, IL21R, IL22, IL22RA2, IL2RG, IL31RA, IL36A, IL36G, IL36RN, IL3RA, INHBE, INTS6L, IQCF5, IRX3, ITGA1, ITGAX, ITIH3, ITLN1, KBTBD7, KCNA2, KCNE2, KCNJ2, KCNK16, KLHDC2, KLK11, KLK2, KLK9, KLRC2, KLRC3, KLRK1, KRT13, KRT14, KRT2, KRT27, KRT3, KRT33A, KRT33B, KRT37, KRT6A, KRT6B, KRT71, KRT81, KRT83, KRT86, KRTAP10-3, KRTAP10-4, KRTAP13-1, KRTAP13-2, KRTAP19-6, KRTAP2-1, KRTAP2-4, KRTAP20-2, KRTAP21-2, KRTAP22-1, KRTAP26-1, KRTAP4-5, KRTAP4-6, KRTAP6-2, KRTAP9-3, KRTAP9-8, LAMC1, LBP, LCE1A, LCE1C, LCE2B, LCE2C, LCE3B, LCE3E, LDHA, LDHAL6A, LEFTY2, LGALS13, LGALS14, LGALS7B, LILRB3, LIM2, LIPF, LIPK, LRRC37A, LTAP1, LTB4R2, LY6D, LYG2, LYPD6, MAGEB1, MAGEB2, MAGEB3, MAGED2, MAGED4B, MAN2B2, MAOA, MCOLN2, MED25, MESP2, MICA, MMP1, MMP3, MPZL2, MRFAP1L1, MRGPRX1, MRGPRX3, MS4A1, MS4A4A, MS4A5, MT1E, MT1G, MT2A, MTARC2, MX1, MYF5, MYH1, MYH7, MYH8, MYL12A, MYL6, MYO5A, MYRIP, NANOG, NAP1L2, NAPSA, NAT2, NBEAL1, NBPF1, NBPF6, NDST3, NIPA2, NIPSNAP3A, NKX2-4, NLRP7, NOS1AP, NOS2, NPPA, NRN1L, NTM, NUDT10, NUTM2A, NXPE2, OAS2, OAS3, OCIAD1, OPN1MW2, OR10A3, OR10A5, OR10H5, OR10J1, OR10K2, OR10R2, OR10T2, OR11H4, OR11H6, OR13C3, OR14A16, OR1A1, OR1D2, OR1E1, OR1L1, OR1L4, OR1N2, OR1S2, OR2AG2, OR2AJ1, OR2AP1, OR2B2, OR2D3, OR2G2, OR2J1, OR2J2, OR2L13, OR2L2, OR2M5, OR2T12, OR2T29, OR2T6, OR3A3, OR4A15, OR4C11, OR4D1, OR4D9, OR4K13, OR4K5, OR51A2, OR51A4, OR51B5, OR51B6, OR51C1, OR51F2, OR51G2, OR51I1, OR52A1, OR52E4, OR52E6, OR52E8, OR52K2, OR52N1, OR52N2, OR56A1, OR56A4, OR5A1, OR5A2, OR5B12, OR5B3, OR5D16, OR5D18, OR5D3, OR5K4, OR5M3, OR5M8, OR5M9, OR5P3, OR5T1, OR5T3, OR6B2, OR6C3, OR6C65, OR6C68, OR6C75, OR6K3, OR6N1, OR7A10, OR7C1, OR7D2, OR7D4, OR7G2, OR8B8, OR8D1, OR8G1, OR8H3, OR8J1, OR9G4, OR9Q2, OTOP2, OTULIN, P2RX4, P2RY13, P2RY14, PABPC1L2A, PADI1, PADI3, PADI4, PARVB, PCDHA4, PCDHB11, PCDHB14, PCDHB3, PCDHB4, PCDHB6, PCDHB8, PDCD1LG2, PF4, PF4V1, PGLYRP3, PIEZO2, PILRB, PLA2G2A, PLA2G2D, PLA2G4D, PLAAT3, PLAAT4, PLCB4, PLSCR1, PLSCR2, PMP2, PNLIP, PNLIPRP1, PNPLA3, PON1, PON2, POPDC3, PRAMEF1, PRB3, PRELP, PRG3, PRH2, PRR20A, PRR23B, PRSS1, PRSS41, PSG8, PSMB5, PSME2, PTGER2, PYCARD, PYHIN1, PZP, RAET1L, RARRES1, RBM4, RBP1, RDH11, RDH16, REG1A, RFPL3, RGS13, RGS8, RHCE, RHOXF2B, RILPL1, RLN1, RLN2, RNASE2, RNASE6, RNASE8, RRP7A, RTL8A, S100A14, S100A2, S100A4, S100A6, S100A7, S100A7A, S100A8, S100A9, SAA1, SAFB, SAMD9, SCGB1D1, SCGB1D2, SCGB2A1, SCN10A, SCN2A, SCN7A, SCNN1B, SDSL, SEC14L6, SEH1L, SEMA3A, SEMG1, SERHL2, SERPINA3, SERPINA4, SERPINB4, SERTAD3, SFTPA2, SH2D5, SIGLEC16, SIGLEC7, SIGLEC8, SIRPB1, SIRPD, SIX1, SLC14A2, SLC16A13, SLC17A2, SLC22A11, SLC22A13, SLC22A2, SLC22A24, SLC22A25, SLC22A4, SLC22A6, SLC22A9, SLC25A23, SLC25A29, SLC26A4, SLC2A14, SLC2A7, SLC31A1, SLC36A1, SLC36A2, SLC38A2, SLC38A4, SLC47A2, SLC6A1, SLC6A12, SLC6A19, SLC9A2, SLC9B1, SLCO1B1, SLCO1B3, SLCO4C1, SLFN11, SLFN12, SLURP1, SMR3A, SMR3B, SORCS1, SP140L, SPANXA1, SPANXA2, SPANXN3, SPATA31A1, SPATA31D3, SPATA31D4, SPEM2, SPIN2B, SPINK6, SPINK7, SPRR1A, SPRR1B, SPRR2B, SPRR2G, ST6GALNAC2, STAT4, STAT5B, STEAP1, STX1B, SULT1A1, SULT1C2, SULT1C4, SULT1E1, SURF4, TAAR1, TAAR6, TAAR8, TAFA4, TAP2, TAS2R19, TAS2R7, TAS2R9, TCAF2, TCN1, TEC, TF, TFAP2B, TFF1, TFF3, TGM3, TGM7, THEM4, TLE1, TLR1, TLR6, TM4SF1, TM4SF4, TMEM126B, TMEM14B, TMEM176A, TMEM236, TMOD2, TNFRSF10A, TNFRSF10C, TNFRSF1B, TOR1AIP2, TOR1B, TPSAB1, TREML4, TRIM22, TRIM43, TRIM59, TRIM64B, TRPV5, TSPYL1, TST, TUBA1A, TUBA1B, TUBB2A, TUBG2, TXNDC8, UBE2E2, UCP2, UEVLD, UGT2B10, UGT2B15, UGT2B28, UGT3A2, ULBP2, USP50, VCY, VNN1, VSIG2, WDR55, WFDC10A, WFDC11, WNT10A, XAGE3, XCL1, XCR1, ZBTB26, ZC3H6, ZDHHC11, ZFP69B, ZFTRAF1, ZGPAT, ZIK1, ZMYM2, ZMYM6, ZNF155, ZNF160, ZNF17, ZNF221, ZNF223, ZNF230, ZNF24, ZNF256, ZNF266, ZNF324, ZNF354B, ZNF416, ZNF417, ZNF419, ZNF431, ZNF439, ZNF442, ZNF468, ZNF479, ZNF561, ZNF580, ZNF600, ZNF613, ZNF726, ZNF780B, ZNF799, ZNF813, ZNF841, ZNF90, ZNG1C, ZSCAN5C, ZSWIM3, ZXDA, ZYG11B

Column: 1297-9686-42-24-S1.XLS-Additional_file_1-Unnamed_4
Caption: genes into the tandem arrays. We followed the stringent definition adopted by previous studies [**1**]  Additional file 1Human tandem duplicates  Click here for file
Genes (908): A2M, AADACL2, AADACL3, ABCA10, ABCA6, ABCA9, ABCB1, ABCC1, ABCC12, ABCG5, ABHD14B, ACCS, ACOT1, ACOT4, ACSM2A, ACTL7B, ADAM21, ADH1B, ADH4, ADH6, ADH7, AFM, AGO3, AGO4, AGR3, AKAP8L, AKR1B10, AKR1C1, AKR1C3, AKR1C4, AKR7A2, AKR7L, ALB, ALDH3A1, ALG10, ALOX12B, ALPG, ALPI, AMY1B, AMY1C, ANG, AOC3, APOBEC3B, APOBEC3F, APOL1, APOL3, AQP2, AQP3, AQP6, AREG, ARL17A, ARPC1B, ARSF, ARSH, ARSL, ART1, ASB9, ASGR2, ATP13A4, ATP1A4, AZGP1, BDKRB1, BHMT, BIRC2, BPI, BPIFA1, BPIFB3, BPIFB6, BTBD8, BTN3A3, BTNL3, C1QB, C1RL, C1orf167, C2CD4A, C5AR2, C7, C8A, CA1, CA13, CA3, CALCB, CALHM2, CALHM3, CALHM6, CAPN8, CARD16, CASP10, CASP5, CAV2, CBLIF, CBR1, CCDC33, CCL11, CCL2, CCL21, CCL22, CCL8, CCNI, CCR1, CD163L1, CD1B, CD1C, CD1E, CD200R1, CD209, CD274, CD300C, CD300LB, CD300LD, CD38, CD3E, CD3G, CDH10, CDH9, CDY2A, CELA2A, CELA3B, CEP192, CES2, CFAP141, CFAP46, CFHR4, CGB7, CHIT1, CHRND, CHST5, CLC, CLCA1, CLCA2, CLCNKA, CLDN24, CLDN4, CLDN6, CLDN8, CLDND2, CLEC10A, CLEC2B, CLPSL1, CMTM1, CNDP2, CNNM3, CNTN6, CPA4, CPA5, CPB1, CRIP1, CRISP1, CRISP2, CRP, CRYGA, CRYGC, CRYGD, CSF2RA, CSH1, CST2, CST3, CST4, CST5, CST8, CST9L, CTAG1B, CTLA4, CTRB1, CTRC, CTSS, CXCL10, CXCL3, CXCL6, CXCR1, CXorf49B, CXorf65, CYP11B1, CYP1A1, CYP26A1, CYP2A13, CYP2A7, CYP2C18, CYP2C19, CYP3A4, CYP3A7, CYP4B1, CYP4F11, CYP4X1, CYP4Z1, DAZ3, DCAF12L1, DCPH1, DCST1, DDTL, DDX19B, DDX21, DDX60L, DEFA6, DEFB118, DEFB121, DEFB123, DEFB128, DENND1B, DGAT2L6, DHRS4L2, DMRT2, DMRTC1B, DPEP3, DPPA4, DUOXA1, DYDC1, EDC4, EDDM3B, EID2, ELF5, ELOA2, ENPP5, ERAP1, EREG, ESAM, ETV3, F2RL1, F2RL2, FABP4, FADS1, FAM111A, FAM209B, FAM228B, FAM47A, FAP, FBP2, FBXO2, FBXO44, FCGR3A, FCGR3B, FCN2, FCRL2, FCRL3, FFAR1, FFAR2, FLG2, FLYWCH2, FMO1, FMO2, FMOD, FN3KRP, FOLR1, FOLR2, FPR1, FPR3, FRAT1, FUT3, FUT6, GABRA1, GABRR2, GAGE10, GALNT11, GARIN1A, GBA1, GBP2, GBP3, GBP4, GBP6, GCLM, GH2, GIMAP2, GIMAP5, GIMAP6, GIMAP7, GJA8, GJB2, GJB3, GJB4, GKN1, GLB1L3, GLIPR1L1, GLIPR1L2, GLYAT, GLYATL1, GNA11, GNG11, GOLGA6L4, GOLGA8A, GOLGA8G, GOLGA8O, GPC5, GPR171, GPR32, GPR42, GPR87, GPRASP1, GPRASP3, GPRC5A, GSTA3, GSTA5, GSTM2, GSTM5, GSTO1, GUCA1A, GUCA2A, GZMB, GZMK, H2AC21, H2BW2, H3C12, HARS1, HAVCR1, HBA1, HBM, HBQ1, HCAR2, HERC6, HEXIM2, HKDC1, HLA-DQA1, HLA-DQB1, HLA-DRB5, HLA-G, HMX3, HP1BP3, HSD17B1, HSD17B13, HSD17B6, HSPA1B, HSPA1L, HSPB2, HTN3, HTR3B, HTR3D, HTR3E, HYAL2, HYAL3, IDI1, IDO2, IER3IP1, IFI16, IFI27, IFI27L2, IFI44, IFIT1, IFIT2, IFIT5, IFITM1, IFITM2, IFITM5, IFNA21, IFNA6, IFNA7, IFNAR1, IFNAR2, IFNL1, IFNL3, IFT70B, IFT80, IGFL3, IGFL4, IK, IL10, IL17A, IL20, IL20RA, IL24, IL26, IL33R, IL36A, IL36B, IL36R, IL36RN, IL38, IL4R, IL6ST, INHBC, INSL4, IQCF1, IQCF2, IRX6, ISG20, ITGA2, ITGAD, ITIH1, ITIH4, ITLN2, KBTBD6, KCNA10, KCNA3, KCNE1, KCNJ16, KCNK17, KCNK5, KIR3DL1, KLHDC1, KLK3, KLK8, KLK9, KLKB1, KLRC1, KLRC2, KLRC4, KLRD1, KRT1, KRT14, KRT15, KRT16, KRT25, KRT26, KRT28, KRT31, KRT33A, KRT34, KRT38, KRT6B, KRT6C, KRT72, KRT76, KRT81, KRT85, KRT86, KRTAP10-1, KRTAP10-6, KRTAP13-1, KRTAP19-5, KRTAP2-2, KRTAP2-3, KRTAP20-2, KRTAP21-1, KRTAP27-1, KRTAP4-12, KRTAP5-10, KRTAP6-1, KRTAP9-8, LAMC2, LCE1B, LCE1C, LCE1E, LCE2D, LCE3A, LCE3D, LDHA, LDHC, LGALS13, LGALS7, LHB, LHCGR, LILRB2, LILRB3, LILRB5, LIME1, LIPJ, LIPK, LIPM, LIPN, LNPEP, LPO, LTB4R, LXN, LYG1, LYNX1, LYPD2, LYPD6B, LZIC, MAGEA6, MAGEB4, MAGED1, MAGED4, MAOB, MBD3L4, MBTPS2, MCOLN3, MED7, MESP1, MICB, MMP1, MMP10, MMP23B, MMP8, MNDA, MOBP, MPST, MPZL3, MRFAP1L2, MRGPRX2, MRGPRX4, MS4A12, MS4A14, MS4A4E, MSLN, MT1A, MT1F, MT4, MTARC1, MUC2, MX2, MYF6, MYH13, MYH2, MYH6, MYL12B, MYL6B, MYO5C, NAT1, NAT8, NBPF4, NBPF6, NDST4, NIPA1, NIPSNAP3B, NKG7, NKX2-2, NLRP2, NPPB, NUDT11, NUDT16, NUTM2D, NXPE1, NXPE4, OAS1, OAS2, OCIAD2, OPCML, OPRPN, OR10A2, OR10A4, OR10G3, OR10G7, OR10H1, OR10H2, OR10K1, OR10R2, OR11G2, OR11H4, OR13C4, OR13C9, OR13D1, OR14K1, OR1A2, OR1E2, OR1J1, OR1J2, OR1L3, OR1L6, OR1N1, OR2B6, OR2C3, OR2D2, OR2J2, OR2J3, OR2L5, OR2M4, OR2T1, OR2T10, OR2T33, OR2T35, OR2T5, OR4D11, OR4F6, OR4K14, OR4K15, OR4L1, OR51A4, OR51A7, OR51B4, OR51B6, OR51I2, OR52A5, OR52E4, OR52E8, OR52K1, OR52N2, OR52N5, OR56A4, OR56A5, OR56B4, OR5A1, OR5AK2, OR5B12, OR5B17, OR5B2, OR5B21, OR5BS1, OR5D14, OR5D18, OR5D3, OR5K3, OR5L2, OR5M3, OR5M8, OR5P2, OR5P3, OR5T1, OR5T2, OR6B3, OR6C1, OR6C2, OR6C3, OR6C4, OR6C6, OR6C76, OR6K2, OR6K6, OR6N2, OR7A10, OR7A17, OR7D4, OR7G1, OR7G3, OR8B12, OR8B8, OR8D1, OR8H2, OR8K1, OR8U1, OR9G1, OR9I1, OR9K2, OTOP3, OTULINL, OXT, P2RX7, P2RY10, P2RY12, PABPC1L2B, PADI1, PADI2, PADI4, PARVG, PCDHA2, PCDHB12, PCDHB2, PCDHB5, PF4, PGLYRP4, PIK3R5, PILRA, PLA2G2D, PLA2G2E, PLA2G2F, PLA2G4E, PLA2G4F, PLA2G5, PLAAT2, PLAAT4, PLAAT5, PLCB1, PLSCR1, PLSCR4, PMP2, PNLIPRP1, PNLIPRP3, PNPLA5, PON2, PON3, POPDC1, PPBP, PRAMEF2, PRAMEF9, PRB2, PRG2, PRR20B, PRR23A, PRR4, PRSS21, PRTN3, PSG5, PSG6, PSME1, PTGDR, PTGFRN, PTOV1, PYDC1, RAET1G, RAET1L, RBM20, RBM4B, RBP2, RDH12, REG1B, REG3A, RFPL2, RGS1, RGS16, RGSL1, RHD, RHOXF2, RILPL2, RLN1, RNASE1, RNASE3, RNASE7, RTL8B, S100A12, S100A13, S100A3, S100A4, S100A5, S100A6, SAA2, SAFB2, SAMD9L, SCGB1D2, SCGB1D4, SCGB2A2, SCML1, SCN11A, SCN3A, SCN5A, SCN9A, SCNN1G, SDR9C7, SDS, SEC14L4, SEMA3D, SEMA3E, SEMG2, SERPINA1, SERPINA5, SERPINA9, SERPINB13, SERPINB2, SERPINB3, SERPINB7, SERTAD1, SIGLEC11, SIGLEC9, SIRPA, SIRPB2, SIRPD, SIRPG, SIX4, SIX6, SLC14A1, SLC16A11, SLC17A1, SLC17A3, SLC22A1, SLC22A10, SLC22A12, SLC22A14, SLC22A25, SLC22A3, SLC22A5, SLC22A8, SLC25A41, SLC25A47, SLC26A3, SLC2A3, SLC2A5, SLC31A2, SLC36A1, SLC36A3, SLC38A1, SLC38A2, SLC47A1, SLC6A11, SLC6A13, SLC6A18, SLC9A4, SLC9B2, SLCO1B3, SLCO6A1, SLFN12L, SLFN13, SLFN5, SMR3A, SORCS3, SP110, SP140, SPAM1, SPANXA1, SPANXC, SPANXD, SPANXN4, SPATA31D1, SPATA31D4, SPATA31F1, SPEM1, SPIN2A, SPINK5, SPINK6, SPINK9, SPRR1A, SPRR2D, SPRR2E, SPRR3, SRPRB, SSX3, SSX5, SSX7, ST6GALNAC1, STARD9, STAT1, STAT3, STAT5A, STEAP2, STX4, SULT1A2, SULT1B1, SULT1C3, SULT1C4, SURF1, TAAR2, TAAR5, TAAR8, TAFA1, TAP1, TAS2R50, TAS2R8, TAS2R9, TCAF1, TFAP2D, TFF1, TFF2, TGM5, TGM6, THBD, THEM5, TLE4, TLR1, TLR10, TM4SF1, TM4SF18, TMEM126A, TMEM14C, TMEM176B, TMOD3, TNFAIP2, TNFRSF10D, TNFRSF8, TOR1A, TOR1AIP1, TPSB2, TPSD1, TRIM43B, TRIM49, TRIM6, TRIM60, TRIM64, TRO, TRPV6, TSG101, TSPAN4, TSPYL4, TTC34, TUBA1B, TUBA1C, TUBB2B, TUBG1, TXK, TXN, UBE2E1, UCP3, UGT2B11, UGT2B15, UGT2B17, UGT2B28, UGT2B7, UGT3A1, ULBP1, UNC80, USP8, VCY1B, VN1R2, VNN2, WFDC10B, WFDC9, WNT6, XAGE1A, XAGE5, XCL2, ZBTB6, ZC3H8, ZDHHC11B, ZFP69, ZMYM1, ZMYM5, ZNF155, ZNF222, ZNF226, ZNF230, ZNF254, ZNF28, ZNF347, ZNF354A, ZNF396, ZNF416, ZNF418, ZNF426, ZNF430, ZNF44, ZNF440, ZNF443, ZNF530, ZNF562, ZNF581, ZNF584, ZNF585A, ZNF611, ZNF649, ZNF66, ZNF714, ZNF716, ZNF732, ZNF749, ZNF761, ZNF773, ZNF780A, ZNF814, ZNF836, ZNG1A, ZSCAN5A, ZSWIM1, ZXDB, ZYG11A

Column: 1297-9686-42-24-S3.XLS-Human_retro_rst-Unnamed_1
Caption: and 680 pairs resulting from retropositions in the two genomes, respectively [see additional file **3**]  Additional file 3Human retrogenes  Click here for file
Genes (255): ABHD16B, ACTB, ACTG1, ADRB1, ANP32A, ANXA9, ARF1, ARL11, ARMC10, ARPP19, ASCL3, ATXN3L, B3GALT6, BCL11B, BLOC1S4, CALM1, CALML5, CAPZA1, CBLL2, CBY3, CCR4, CCT8L2, CDY2A, CDY2B, CEBPB, CEBPE, CETN1, CETN3, CFAP184, CH25H, CHM, CHP1, CHST13, CLDN3, CLDN9, CNBP, COMMD5, CSNK1A1, CSTF2, CTCF, CYP8B1, DCAF12L2, DCAF4L1, DCAF8L2, DDI1, DDI2, DDX43, DIO3, DNAJB6, DPPA3, DRD5, DUSP21, DUSP28, DYNLL1, EEF1A1, EIF2S2, ELOA2, EPCAM, FAM181B, FAM220A, FAM43B, FBLL1, FOXE1, FOXE3, FOXI3, FOXL2, FOXR2, FTH1, FUT7, FZD10, FZD7, GARIN4, GCNT1, GJA10, GK, GLUD1, GNG5, GNG5B, GPR173, GPR31, GPR63, GSPT1, H1-4, H2AC20, H2AC6, H2BC4, H2BW1, H3-3B, H4C8, HDGFL1, HMGN2, HPDL, HS6ST1, HTR1B, HTR1F, HUS1B, IER5, IFNW1, IPO5, IRF2BPL, IRS1, ITPRIP, KCNJ11, KCNS2, KCTD6, KHDC4, KIF2B, KLHDC7B, KLHL9, KRTAP26-1, KRTAP4-5, KRTAP5-11, LDHAL6B, LDOC1, LRRTM2, LYRM2, MAB21L1, MAFA, MAFF, MAGEB10, MAGEB17, MBD3, MC4R, MECOM, MESP1, MFF, MFSD6L, MKRN1, MRGPRX2, MT1H, MYL6, NACA, NAP1L1, NCBP2, NEUROG1, NF1, NKAP, NKAPL, NME1-NME2, NPBWR2, NTF3, NWD2, NXPH1, NXPH2, OR13C4, OR13C9, OR2J3, OR2W1, OR4C46, OR4F15, OR4N2, OR52E8, OR52K2, OTUD1, OTUD4, OTUD6A, OXCT2, PABIR1, PABIR2, PABPC1, PABPC1L2B, PABPC3, PAPOLA, PAQR7, PCBP1, PDHA2, PFN1, PGAM1, PGBD2, PGK1, PIP5K1A, PKD1L2, PLPP7, PNMA1, POU1F1, POU2F3, POU3F1, POU3F4, POU5F1, PPIA, PPP1R2, PPP1R3B, PRKACA, PRMT1, PRMT2, PSMB6, PURB, RAB40AL, RASSF10, RASSF9, RBMXL2, RNASE8, RNF126, RNF128, RNF13, RNF183, RPA4, RPL10A, RPL13A, RPL15, RPL18A, RPL19, RPL32, RPL36, RPS10, RPS17, RPS2, RPS25, RPS26, RRAGB, RTL3, RTL8A, RTL8B, S1PR4, SEPHS2, SFT2D1, SLC10A2, SLC18A1, SLC25A15, SLC25A51, SLC25A52, SLC35G5, SOX12, SPIN1, SSTR4, SUMO3, SUMO4, TAF1L, TAF7L, TCF21, TFDP3, TIGD2, TKTL2, TMEM45A, TMSB4X, TRAM1L1, TSLIG1, UBL4B, UBQLN1, UFSP1, VHLL, WDR5, XIAP, YWHAZ, ZBTB1, ZCCHC12, ZEB1, ZNF146, ZNF362, ZNF468, ZNF805, ZNF813, ZNF860, ZRSR2, ZXDA

Column: 1297-9686-42-24-S3.XLS-Human_retro_rst-Unnamed_4
Caption: and 680 pairs resulting from retropositions in the two genomes, respectively [see additional file **3**]  Additional file 3Human retrogenes  Click here for file
Genes (274): ABHD16A, ACTBL2, ACTL7B, ACTL9, ACTRT1, ADRB3, ALG13, ANP32A, ANP32D, ARHGAP27, ARL14, ARPP19, ASCL4, ATP5F1E, ATXN3, B3GALNT2, B3GALT5, BCAS4, BIRC7, BMP2K, BPGM, C4orf46, CALM1, CALML3, CAPZA3, CBLL1, CBY2, CCT8, CDY1B, CDYL, CEBPB, CEBPG, CETN1, CETN2, CFAP263, CHCHD2, CHML, CHST14, CKS1B, CLDN1, CLDN5, CLDN8, CNR2, COX17, CSNK1A1L, CSTF2T, CXCR4, CYP7B1, DCAF12, DCAF4, DCAF8, DDI1, DDX53, DIO1, DKC1, DNAJB7, DRD1, DRD5, DUSP18, DUSP21, ELOA, ESF1, FAM133A, FAM181A, FBL, FERD3L, FLT3LG, FOXB1, FOXH1, FOXI2, FOXL1, FOXO3, FOXR1, FTHL17, FTMT, FUNDC1, FUT4, FZD3, FZD4, GARIN3, GARIN6, GCNT4, GJA1, GJB2, GK2, GLUD2, GNG5, GPR20, GPR27, GPR45, GSPT2, H1-8, H2AC1, H2AC13, H2AZ2, H2BC12, H2BC13, H3-3A, H3-3B, H3-5, H3C4, H4C8, HDGF, HMGB1, HMGN4, HPD, HRCT1, HTR1D, HTR1E, HUS1, IFNK, IRF2BP2, IRS4, ITPRIPL1, JRKL, KCNF1, KCNJ9, KCTD11, KIF2A, KLF16, KLHL13, KLHL14, KLHL17, KLHL20, KLHL32, KRTAP1-1, KRTAP4-4, LDHAL6A, LDOC1, LRRTM1, MAB21L3, MAFB, MAGEB4, MAPK6, MAS1, MAVS, MBD3L1, MC2R, METTL15, MFSD6, MKRN3, MOAP1, MSGN1, MSMO1, MT2A, MYADM, MYCL, NAP1L2, NAP1L3, NCBP2L, NEUROG3, NGF, NHP2, NKAPL, NPY, NRIP3, NSMCE3, NWD1, NXPH2, NXPH4, OPRD1, OR13C8, OR13G1, OR4C3, OR4F21, OR4N4, OR51B5, OR51Q1, OR52H1, OTUD5, OTUD6B, OXCT1, PABIR1, PABIR3, PABPC1, PAPOLB, PAQR9, PCBP2, PDHA1, PFN1, PFN3, PGBD4, PGK2, PID1, PKDREJ, PLPP6, PNMA1, PNMA3, PNMA5, POU3F2, POU3F4, POU4F2, POU5F1, POU5F1B, PPIF, PPP1R2C, PPP1R3D, PPP3R2, PRKACG, PRMT6, PSMD4, PTGIS, PTTG1, PURG, RAB40B, RANBP6, RASSF8, RASSF9, RBMX, RIMKLB, RNASE6, RNF133, RNF186, RPA2, RPL13A, RPL14, RPL17-C18orf32, RPL18A, RPL32, RPS2, RPS29, RPS7, RPSA, RRAGA, RTL3, RTL4, RTL6, S1PR5, SEPHS1, SFN, SFT2D3, SLC10A3, SLC18A3, SLC25A2, SLC25A52, SLC35G2, SOX15, SPIN4, SSTR5, SSU72, SUMO1, SUMO4, TACSTD2, TAF1, TAF11, TAF7, TEDDM1, TFDP1, THAP5, TKT, TKTL1, TRAM1, TRIM39, UBE2N, UBL4A, UBQLN2, UFSP2, USP36, VDAC1, VDAC2, VDAC3, VHL, WBP11, WDR5B, YY1, ZCCHC13, ZCCHC18, ZNF322, ZNF570, ZNF701, ZNF860, ZNF93, ZNRF4, ZXDC
